Paper: PMC4600211
Source: Rummagene, which extracts columns of genes from supplementary tables. Genes are given as human symbols even where the study used another organism, and not in the table's order.

Column: 12917_2015_Article_575.nxml--Gene
Caption: known biology, could be candidates for being involved in resistance to IBV infection (Table **4**)  Potential candidate genes for involvement in resistance to IBVMX1C1SIRF7TLR3C1RCCLi7ISG12-2IFITM3CD38CD4FKBP5STAT3OASLDDTSRIBLB1IFNAR2TPD52L1BCL2L1FAIM2CIAPIN1HSCBBF1BF2SUCLG2
Genes (21): BCL2L1, C1R, C1S, CD38, CD4, CIAPIN1, DDT, FAIM2, FKBP5, FOXG1, HSCB, IFITM3, IFNAR2, IRF7, MX1, OASL, SRI, STAT3, SUCLG2, TLR3, TPD52L1

Column: 12917_2015_575_MOESM2_ESM.xls-Sheet1-Unnamed_4
Genes (1275): AACS, AARS1, AARSD1, ABCB1, ABCD3, ABI1, ABI3, ABI3BP, ABLIM1, ABLIM2, ABRA, ACAA1, ACACA, ACAD11, ACAN, ACAP2, ACBD7, ACE, ACER3, ACOT9, ACSL4, ACSL5, ACSS2, ACTC1, ACTN1, ACTR3, ACVR2A, ADA, ADAM12, ADAM20, ADAM9, ADAMTS12, ADAMTS17, ADAMTS3, ADAMTSL3, ADCYAP1R1, ADH5, ADPRH, ADRB2, ADSS1, AFTPH, AGK, AGL, AGO3, AGPAT3, AHCY, AK4, AKR1D1, ALDH1A3, ALDH4A1, ALDH7A1, ALDH9A1, ALG12, ALPK3, AMPD1, AMY1A, ANGPTL5, ANK1, ANK2, ANK3, ANKH, ANKRD11, ANKRD13A, ANKRD13C, ANO1, ANP32B, ANTXR2, ANTXRL, ANXA8, AP2B1, AP2M1, AP3B1, AP3D1, APIP, APLP2, APOBEC2, APOOL, APPL2, AQP3, AQP4, ARAP2, ARHGAP17, ARHGEF12, ARHGEF16, ARHGEF3, ARID1B, ARIH1, ARL8B, ARSK, ASB15, ASB2, ASB5, ASB9, ASCL3, ASPH, ATG12, ATG13, ATP10A, ATP11C, ATP1A1, ATP1B1, ATP1B4, ATP2C2, ATP6V0A1, ATP8B1, ATRN, ATXN3, AVL9, AVP, B3GALNT2, B3GALT2, BANP, BARD1, BARX2, BBS4, BBX, BCHE, BCKDHB, BCL11A, BCL2L1, BHMT, BOC, BPHL, BPI, BPTF, BRD1, BRIX1, BSG, BTBD7, C19orf12, C1GALT1, C1QTNF6, C1QTNF8, C1S, C1orf159, C3, C4A, C4BPA, C5orf24, C6orf62, C7, CA3, CA8, CACNA1C, CACNA1S, CACTIN, CALD1, CALM1, CALR, CAMK1D, CAMK1G, CAMK2A, CAMK2G, CAND2, CANX, CAPRIN1, CAPZA1, CARD19, CASP3, CCDC127, CCDC28A, CCDC88A, CCDC88C, CCK, CCL13, CCL20, CCND2, CCNG2, CCNI, CCT4, CD151, CD93, CDC14B, CDC16, CDC20B, CDC42BPB, CDCA8, CDK5RAP1, CDK6, CEBPB, CENATAC, CEP104, CEP170, CEP20, CEP43, CEP78, CEP89, CES2, CFAP144, CFAP300, CFH, CHAC1, CHAD, CHCHD10, CHD4, CHMP1A, CHODL, CIAPIN1, CIRBP, CISH, CITED2, CKAP4, CKLF, CLCN3, CLDN10, CLDN11, CLDN3, CLEC3B, CLIC2, CLIC4, CLIC6, CLK1, CLMN, CLN5, CLTA, CLU, CMKLR2, CMTR1, CNKSR3, CNMD, CNN3, CNOT1, CNTRL, COA5, COA8, COCH, COL11A1, COL12A1, COL13A1, COL14A1, COL1A2, COL21A1, COL22A1, COL2A1, COL3A1, COL4A1, COL4A2, COL6A1, COL8A1, COL9A1, COL9A2, COL9A3, COMMD10, COMP, COMTD1, COPA, COPG1, COQ10B, COTL1, COX11, CPB1, CPD, CPN1, CPNE3, CPQ, CPXM2, CPZ, CRCP, CREB3L2, CREG1, CRELD2, CRHBP, CRISPLD2, CRY2, CRYZ, CSF1R, CSGALNACT1, CSNK1D, CSNK1E, CSRNP1, CTHRC1, CTNNA1, CTNND1, CTSC, CTSD, CTSG, CTSZ, CTTN, CTTNBP2, CUL2, CUL3, CUL4A, CUL5, CUTA, CUX1, CXCL12, CYB5R3, CYP21A2, DAB2, DAG1, DAW1, DCAF13, DCAF6, DCTN4, DDT, DDX19B, DDX41, DDX50, DDX60, DECR1, DEPDC5, DES, DGUOK, DHX57, DIDO1, DIO3, DIP2C, DIPK1B, DLD, DLGAP4, DNAAF19, DNAAF9, DNAI1, DNAI2, DNAJC12, DOCK10, DOCK9, DOK5, DPF3, DPP8, DPY19L4, DPYD, DPYSL3, DRC11, DRC5, DTD2, DUS2, DUSP26, DYM, DYNC1LI2, DYRK2, DYSF, EBF1, EDIL3, EEIG1, EHMT1, EIF2AK3, EIF2B5, EIF3A, EIF6, ELMO2, ELN, ELOVL1, ELOVL5, EMC1, EML1, ENAH, ENC1, ENDOG, ENO1, ENPP2, ENTPD1, EOGT, EPAS1, EPHA7, EPN2, ERBB4, ERC1, ERLEC1, ERP29, ETNPPL, ETV6, EVI5, EVL, EXOC4, EYA3, EYA4, F3, FABP5, FAIM, FAIM2, FAM120A, FAM171A1, FAM174A, FAM219A, FAM234A, FAM241A, FAM3D, FAP, FARSB, FBLN1, FBLN2, FBLN7, FBN1, FBN2, FBXL2, FBXO11, FBXO22, FBXO31, FBXO6, FCF1, FDPS, FEM1C, FEZ2, FGF13, FGF18, FGFBP2, FGFR2, FGFR3, FILIP1, FIP1L1, FKBP5, FMR1, FN1, FNBP1, FNBP4, FNDC1, FNDC3A, FNDC5, FOXG1, FOXK2, FOXO3, FOXP2, FRMD3, FSTL1, FUBP3, FUNDC1, FUNDC2, FYN, FYTTD1, FZD2, FZD6, G3BP2, GADD45B, GADD45G, GALM, GALNT1, GALNT12, GALNT18, GALNT7, GARRE1, GBF1, GCNT1, GDI2, GDPD2, GFPT1, GFPT2, GFRA1, GGH, GHR, GID8, GINM1, GLCCI1, GLIPR1, GLIPR2, GMDS, GNA13, GNAI2, GNAI3, GNE, GNG2, GNS, GOLGA2, GOLGB1, GOLIM4, GOLM1, GPAM, GPAT4, GPD1L, GPI, GPR146, GPRC5A, GRB2, GRHL1, GRK3, GSK3B, GSTO1, GSTZ1, GTF2H5, GTPBP10, GTSF1, H4C14, HAGH, HAPLN1, HAPSTR1, HBB, HCFC2, HCK, HDAC7, HDGF, HEATR5A, HECTD1, HECTD3, HERC2, HERC4, HERPUD1, HES1, HHATL, HID1, HIPK3, HIVEP2, HK1, HLA-G, HLF, HM13, HMGCR, HNMT, HNRNPDL, HNRNPH3, HNRNPM, HOXA4, HP1BP3, HPS5, HS1BP3, HSCB, HSD17B12, HSD17B7, HSDL2, HSF2, HSP90B1, HSPA4L, HSPB8, HTR1A, HTR2B, IARS1, ID1, IDH1, IDI1, IFITM3, IFNAR2, IFRD1, IFT27, IFT54, IFT88, IGFBP5, IK, IL15, IL1R1, IL33R, IMPDH2, INIP, INPP5A, INSIG1, IP6K1, IP6K3, IPO5, IQCB1, IQCH, IRF6, IRS2, ITCH, ITGAV, ITGB1, ITGBL1, IVNS1ABP, JAK1, JAK2, JDP2, KCNAB1, KCNH6, KCNJ15, KCNJ16, KCNJ5, KCNMA1, KCTD10, KCTD20, KCTD3, KDM1A, KHDRBS3, KIAA0232, KIF15, KIF5B, KLC4, KLF1, KLF12, KLF13, KLF15, KLHDC2, KLHL30, KLHL40, KLHL41, KPNA3, KPNB1, KY, LAMB1, LAMP2, LANCL1, LARP4B, LARS1, LARS2, LAS1L, LCOR, LDB3, LGALS8, LGR4, LHFPL2, LIMS2, LIPA, LIPG, LLGL2, LLPH, LMO2, LMO4, LMOD3, LONP2, LOX, LOXL2, LOXL3, LPAR4, LPP, LRATD1, LRP11, LRP12, LRRC28, LRRC32, LSAMP, LSM14A, LSM4, LSP1, LSS, LTAP1, LTBP1, LTBP2, LTF, LTO1, LYG2, LYRM2, LYRM7, MACF1, MAFA, MAFB, MAFF, MAFK, MANBAL, MANEA, MAOA, MAP1LC3A, MAP3K14, MAP3K2, MAP3K20, MAP4K4, MAPK1, MAPKAPK3, MATN2, MBL2, MBOAT2, MBTPS2, MCL1, MCRIP2, ME3, MEAK7, MED14, MED22, MEF2A, MELTF, MESD, METTL15, MFAP5, MGAT5, MGAT5B, MGLL, MGRN1, MIMS2, MKKS, MLF2, MMD2, MMP27, MOB2, MOB4, MOCOS, MOV10L1, MOXD1, MPP1, MPST, MRC2, MRE11, MRPL17, MRPL57, MRPS16, MRPS6, MRRF, MSN, MT3, MT4, MTHFS, MTMR2, MTPN, MTREX, MUC16, MUC5B, MUSTN1, MVP, MX1, MYBPC1, MYH2, MYH4, MYH9, MYL4, MYLK3, MYO10, MYO9A, MYOM3, MYOZ1, MYPN, N4BP2L1, NACA, NADK, NANS, NAT1, NAT9, NBL1, NCAM2, NCKAP1, NCS1, NDFIP2, NDNF, NDRG3, NDUFA11, NDUFAF4, NDUFB2, NDUFS4, NEB, NEDD9, NEGR1, NEK9, NET1, NFIA, NFIC, NFIL3, NFKBIA, NFRKB, NFYC, NIBAN1, NID1, NIPBL, NKAIN3, NKX2-5, NMRAL1, NNT, NPLOC4, NPM1, NPNT, NPY, NQO1, NR1D2, NR2C1, NR2F2, NR4A3, NRG3, NSF, NSFL1C, NSUN3, NT5C1B, NT5C2, NT5DC1, NUP210, NUP88, OASL, OGDH, OLA1, OLFM4, OLFML3, OPHN1, ORAI1, ORMDL1, OSBPL1A, OSBPL5, OSBPL6, OSGIN1, OSMR, OTULINL, OXCT1, OXSR1, P3H1, P4HB, PACRG, PACS2, PACSIN3, PAK3, PALLD, PALMD, PAM, PANK3, PANX1, PAPSS1, PARVA, PASK, PCIF1, PCK1, PCNX1, PCOLCE2, PCSK5, PCYOX1, PCYT2, PDAP1, PDCL, PDE4DIP, PDE5A, PDGFRA, PDK1, PDK3, PDK4, PDLIM3, PDLIM4, PDLIM7, PDP1, PECAM1, PELO, PENK, PERM1, PFKFB4, PFKM, PGM5, PHACTR2, PHACTR4, PHAX, PHIP, PHKB, PHLDB1, PHTF2, PI15, PIAS1, PIEZO2, PIGR, PITPNC1, PITX3, PKIA, PLA2G15, PLA2R1, PLCB4, PLCG1, PLD5, PLEKHB2, PLIN2, PLPP1, PLS1, PM20D2, PMEPA1, PNISR, PNPLA7, POFUT3, POLR1F, POLR2B, POP5, POPDC1, POPDC2, PPA2, PPFIBP1, PPIC, PPM1K, PPP1R13B, PPP1R14C, PPP2R2D, PPP2R3B, PPP2R5C, PPP4R2, PPT1, PPTC7, PRCP, PRDX6, PREP, PREPL, PRICKLE2, PRIM2, PRKAB2, PRKCE, PRPF6, PRPS2, PRPSAP1, PRRC1, PRRX1, PRSS23, PRXL2C, PSAP, PSEN2, PSIP1, PSMD13, PSMD2, PSMD5, PSME3, PTBP1, PTEN, PTER, PTGDS, PTGR2, PTGS1, PTN, PTP4A3, PTPA, PTPRK, PTPRM, PTPRS, PTTG1IP, PUF60, PUM1, QDPR, QSER1, QSOX1, QSOX2, RAB11B, RAB27A, RAB28, RAB30, RAB36, RAB3IL1, RABGAP1L, RAC1, RAC3, RAD1, RAF1, RALGPS2, RALY, RAPGEF6, RASA1, RASGRP3, RASSF8, RBBP4, RBFOX2, RBKS, RBL2, RBM22, RBM24, RBM38, RBM39, RBM5, RBM7, RBMS1, RBMX2, RBPMS, RCHY1, RCN1, RCOR3, RDM1, RECK, REEP1, RELL1, RERGL, RESF1, RFLNB, RGL1, RGMA, RGS5, RGS9, RGS9BP, RHOA, RHOB, RHOG, RIN2, RIPK4, RIPPLY2, RLN3, RMI2, RNASEH2B, RNF150, RNF20, RNF4, RNF7, RNPS1, ROCK2, RPL18, RPL27A, RPL31, RPL3L, RPLP1, RPN2, RPP25L, RPS12, RPS2, RPS28, RPS6KA6, RPSA, RRBP1, RRM1, RRM2B, RSBN1, RSPO3, RSRC2, RTCB, RTN1, RTN4, RTN4R, RUFY3, RUVBL1, RYR1, RYR3, S100B, SACS, SBDS, SBNO2, SCAMP4, SCD5, SCN3B, SCNN1A, SCP2, SDC3, SDC4, SEC14L1, SEC14L2, SEC24C, SEC24D, SEC61A1, SELENBP1, SELENOP, SEMA5A, SENP1, SERBP1, SERPINF2, SERPINI1, SERTAD2, SESN1, SETD5, SETD7, SF3B3, SF3B5, SFTPA1, SFXN3, SFXN4, SGF29, SGPL1, SH3GL1, SH3GL3, SIK2, SIRT7, SKI, SKIC3, SKIL, SLC12A2, SLC12A4, SLC16A3, SLC17A5, SLC1A4, SLC22A3, SLC25A21, SLC25A24, SLC25A32, SLC25A39, SLC27A4, SLC2A8, SLC30A5, SLC35D4, SLC35F5, SLC38A1, SLC38A2, SLC40A1, SLC66A3, SLC68A1, SLC6A6, SLC9A5, SLCO4C1, SLF1, SLITRK4, SLITRK6, SMAD5, SMPDL3A, SMTN, SMTNL2, SMYD1, SNORC, SNRNP200, SNRPA1, SNU13, SNX17, SNX20, SNX4, SON, SOX18, SOX7, SPAG9, SPECC1, SPICE1, SPIN1, SPINT1, SPOCK3, SPON1, SPRED1, SPRED2, SPTBN1, SQSTM1, SRI, SRPX, SRSF3, SRSF5, SS18L2, SSBP2, SST, ST3GAL4, ST6GALNAC1, STAG2, STARD4, STAT3, STK10, STK38L, STOML3, STRIP2, STT3A, STT3B, STUB1, STYK1, SUCLG2, SULT1E1, SUMF2, SUN1, SUN3, SUPT20H, SURF4, SVEP1, SYNE1, SYNE2, SYNPO2, SYNPO2L, SYT9, SZRD1, TAB1, TAC1, TANC1, TAOK3, TBC1D14, TBC1D9, TBL1XR1, TCAIM, TCF12, TCF21, TCF3, TCF7L2, TCTN3, TDRD1, TDRP, TERF1, TFCP2, TFPI, TGFB2, TGFBR3, TGM4, THBS1, THBS4, THRAP3, THRB, TIMM23, TIMM44, TIMP2, TINAG, TIPE3, TJP1, TJP2, TLNRD1, TM9SF3, TMBIM1, TMC6, TMEFF2, TMEM106B, TMEM164, TMEM17, TMEM237, TMEM243, TMEM254, TMEM41B, TMOD1, TMPRSS4, TMTC1, TMX4, TNC, TNFAIP1, TNFAIP2, TNFRSF1B, TNMD, TNNI1, TNRC6A, TNRC6B, TNXB, TOMM20, TOPBP1, TOR1A, TOR4A, TPCN2, TPD52L1, TPM3, TPR, TRAF6, TRIB2, TRIM39, TRIM55, TRIO, TRMT1L, TRMT6, TRPV6, TRUB1, TSC22D3, TSPAN7, TSPAN9, TST, TTC38, TTLL12, TTN, TTYH3, TUB, TUBAL3, TUBB1, TULP4, TXN2, TXNRD3, TYMS, U2SURP, UAP1, UBA6, UBA7, UBAP2, UBE2G2, UBE2J1, UBE4A, UBP1, UBXN4, UCHL1, UCP3, UGDH, ULK2, UNC93B1, UQCRC1, UQCRC2, UROS, USO1, USP10, USP13, USP24, USP28, USP5, USPL1, UST, UTP25, UTS2R, VASH2, VAV3, VCPIP1, VEGFA, VGLL1, VHL, VILL, VIT, VNN2, VPS36, VPS4B, VPS53, VSTM4, VWC2, WAC, WAPL, WASHC3, WDR36, WDR43, WDR82, WDTC1, WFDC2, WNK2, WWP2, XDH, XIRP2, XPR1, YIPF4, YTHDC1, YTHDC2, YWHAE, ZBTB10, ZBTB14, ZBTB18, ZBTB33, ZBTB34, ZBTB38, ZC3H11A, ZC3H18, ZCCHC2, ZDHHC3, ZDHHC9, ZEB2, ZFAND5, ZFP91, ZFX, ZMYND11, ZNF106, ZNF414, ZNF511, ZNF521, ZNF711, ZNF750, ZNFX1, ZNRF1, ZYX

Column: 12917_2015_575_MOESM1_ESM.xlsx-Sheet1-Unnamed_4
Genes (88): ADAR, ASB2, B2M, BCHE, C19orf12, C1R, C1S, C3AR1, CALR, CCDC167, CD74, CDC20, CFAP100, CHAC1, CMPK2, CMTR1, CTSS, DDX27, DDX60, DHX58, DNAH12, DNAH7, DTX3L, EIF2AK2, EPSTI1, FBXL13, FIP1L1, FKBP5, FOXG1, FUT9, GIMAP8, HBB, HERC5, HES1, IFIH1, IFIT5, IFITM1, IFITM3, IRF1, IRF2, IRF7, KAT2A, KLC4, KPNA2, LYG2, MITD1, MX1, MYD88, NAMPT, NBN, NKTR, NMI, NT5C3B, NUGGC, OASL, ONECUT3, OSGIN1, PACRG, PARP12, PARP14, PARP9, PDK4, PHF11, PIK3CA, PLCB4, PML, PXK, RBMS1, RRM2, RSAD2, SAMD9L, SESN1, SIRT7, SMCHD1, SNX10, SPTBN1, STAT1, STON2, TAP2, TAPBP, TLR3, TRANK1, TRIM25, TYMS, USP18, VEGFA, ZC3HAV1, ZNFX1

Column: 12917_2015_575_MOESM3_ESM.xls-Sheet1-Unnamed_4
Genes (313): AARS1, ABI1, ABI3BP, ACAN, ACSS2, ACTN1, ADPRH, AFTPH, ALDH1A3, ALDH4A1, ALDH9A1, ANK1, ANK2, ANKRD11, ANKRD13C, ANP32B, ANTXR2, AP2M1, AP3D1, APLP2, APPL2, AQP3, ARHGEF12, ATG13, ATP1A1, ATP6V0A1, BBS4, BOC, BPTF, BSG, C1QTNF6, C7, CACNA1S, CALM1, CALR, CANX, CARD19, CARS1, CCDC88C, CCNI, CD38, CD4, CDC42BPB, CHD4, CKAP4, CLIC4, CLK1, CNKSR3, COL1A2, COL21A1, COL2A1, COL3A1, COL4A1, COL6A1, COL9A1, COL9A2, COMP, COPA, COPG1, CPD, CPXM2, CRELD2, CTNNA1, CTNND1, CTSD, CTTNBP2, CUL2, CYB5R3, DAG1, DCTN4, DDX41, DLGAP4, DPYSL3, DUSP3, DYM, DYRK2, EEIG1, EHMT1, EIF2B5, EIF3A, EIF4B, EMC1, ENO1, ERP29, FAM219A, FAM234A, FBLN2, FBLN7, FBN1, FBN2, FBXO11, FBXO22, FGF18, FGFR2, FKBP5, FMR1, FNBP4, FNDC3A, FOXG1, FOXK2, FOXP2, FRMD3, FSTL1, FUBP3, FUNDC2, GALM, GALNT18, GARRE1, GBF1, GDI2, GLCCI1, GNAI2, GOLGA2, GOLGB1, GPAT4, GSK3B, HAGH, HDAC7, HECTD1, HERC2, HHATL, HID1, HLF, HM13, HMGCR, HNRNPDL, HNRNPH3, HOOK3, HP1BP3, HSD17B12, HSF2, HSP90B1, IGFBP5, IK, IMPDH2, ITGAV, ITGBL1, IVNS1ABP, KCNJ2, KCTD10, KLC4, KLHL40, KPNA3, LAMB1, LARS1, LAS1L, LONP2, LOXL3, LSM14A, LSP1, LTBP1, LTBP2, MACF1, MAFB, MAFK, MAOA, MCL1, MCRIP2, MGAT5, MGRN1, MLF2, MOB2, MVP, MYBPC1, MYO9A, MYPN, NBL1, NEB, NEK9, NET1, NFE2L1, NFIC, NFYC, NID1, NPM1, NR2F2, OGDH, ORMDL1, OSBPL5, OSGIN1, OSMR, P3H1, P4HB, PAK3, PALLD, PANK3, PAPSS1, PCIF1, PCMTD1, PCNA, PCNX1, PCSK5, PDE4DIP, PEX14, PFKM, PIAS1, PIGX, PITPNC1, PLCB4, PLCG1, PLPP1, PMEPA1, PPFIBP1, PRDX6, PRPF6, PRSS23, PSAP, PSIP1, PSMD13, PSMD2, PSMD5, PTBP1, PTEN, PTPRS, PUF60, RAB11B, RAB14, RAB2A, RAC3, RASGRP3, RBBP4, RBM39, RBM7, RBPMS, RDX, RELL1, RHOA, RHOG, RNPS1, RPL18, RPL21, RPL7A, RPS2, RPS25, RRM1, RTCB, RTN4, RUVBL1, SBDS, SCAMP4, SEC14L1, SEC61B, SEMA5A, SERBP1, SESN1, SETD5, SF3B3, SGF29, SKI, SKIC3, SLC12A4, SLC1A4, SLC25A39, SNRNP200, SNX4, SPRED2, SRSF3, SSR1, ST3GAL4, STAG2, STAT3, STUB1, SULT1E1, SUN1, SURF4, SVEP1, TBL1XR1, TCF12, TCP11L2, TCTN3, TDRP, THBS1, THRAP3, TIMP2, TNC, TNFAIP1, TNFAIP2, TNRC6B, TOR4A, TPPP3, TRMT1L, TSN, TSPAN9, TUB, TXNRD3, UAP1, UBA7, UBXN4, ULK2, UNC93B1, UQCRC1, USP24, USP5, VCPIP1, VEGFA, VHL, VILL, WDR82, WDTC1, WNK2, WWP2, YWHAE, ZBTB10, ZBTB14, ZBTB18, ZBTB33, ZBTB34, ZBTB38, ZC3H18, ZEB2, ZFX, ZNF106, ZNRF1
